Paper: PMC6606599 (part 5 of 5)
Source: Rummagene, which extracts columns of genes from supplementary tables. Genes are given as human symbols even where the study used another organism, and not in the table's order.

Column: 41598_2019_45777_MOESM6_ESM.xlsx-VAT_minus_VA_pA-Unnamed_3
Caption: Supplementary_Table S5
Genes (1420): A2M A4GALT AADAC ABCA10 ABCA6 ABCA9 ABCB1 ABCB5 ABCB9 ABCC1 ABCC4 ABCC5 ABCG1 ABI2 ABI3 ABI3BP ABLIM1 ABLIM3 ACE ACKR1 ACP3 ACP5 ACSS1 ACTA2 ACVRL1 ADA2 ADAM10 ADAM19 ADAM23 ADAM33 ADAMTS10 ADAMTS16 ADAMTSL1 ADAMTSL3 ADAP2 ADCY1 ADCY4 ADCY7 ADCYAP1R1 ADD2 ADGRD1 ADGRE2 ADGRF5 ADGRG6 ADGRL3 ADGRL4 AEBP1 AFAP1L2 AGPAT4 AGTR1 AHNAK2 AIF1 AIF1L AJAP1 AKAP13 AKT3 ALDH1A2 ALDH1A3 ALDH1L2 ALDH3B1 ALOX15 ALOX5 ALS2CL AMPH ANKRD29 ANKRD36 ANKRD36B ANKRD36C ANKRD6 ANKS1B ANO1 ANO2 ANPEP ANTXR1 ANXA3 ANXA4 ANXA8L1 AOAH AOX1 AP1G2 AP1S2 APLNR APOBEC3G APOD APOL1 APOL3 APP AQP1 ARAP2 ARAP3 ARGLU1 ARHGAP15 ARHGAP17 ARHGAP18 ARHGAP22 ARHGAP23 ARHGAP25 ARHGAP27 ARHGAP29 ARHGAP30 ARHGAP4 ARHGAP44 ARHGAP45 ARHGAP6 ARHGAP9 ARHGDIB ARHGEF10 ARHGEF15 ARHGEF25 ARL15 ARMC9 ARMH4 ARPC1B ARPC5 ARRB2 ARRDC2 ARSJ ART4 ASAP1 ASPN ASTN1 ATF3 ATG16L2 ATL1 ATOH8 ATP10D ATP11A ATP1B1 ATP2B1 ATP8A1 ATP8B2 AXL B3GALNT1 B3GNT7 BACE2 BAIAP2L1 BCAM BCAT1 BDKRB2 BICC1 BICD1 BIN2 BLNK BMF BMP2K BMP4 BMX BOC BRWD3 BST2 BTG2 BTK BTN2A2 BTN3A1 BTN3A2 BTN3A3 BTNL9 C14orf132 C1QA C1QB C1QC C1QTNF3 C1R C1RL C1S C1orf21 C2 C2CD5 C3 C3AR1 C6orf132 C7 CACNA1A CACNA1C CACNA2D3 CACNB1 CADM3 CADPS2 CALD1 CALHM2 CAMK1D CAMK2N1 CAMK4 CAMKK1 CAPN6 CARD10 CARD8 CARMIL1 CARNS1 CASP10 CATSPERB CCBE1 CCDC102B CCDC136 CCDC141 CCDC68 CCDC8 CCDC80 CCDC88A CCDC88B CCL14 CCL18 CCL21 CCL3 CCL4 CCM2L CCN1 CCN5 CCND2 CCNL1 CCR1 CCR2 CCR5 CCSER1 CD109 CD14 CD163 CD163L1 CD180 CD2 CD200R1 CD209 CD22 CD226 CD244 CD28 CD300A CD33 CD34 CD37 CD4 CD44 CD47 CD48 CD52 CD53 CD59 CD74 CD84 CD86 CD93 CDC25B CDC42EP3 CDH11 CDH13 CDH19 CDH5 CDKN1A CDON CDS1 CEACAM1 CENPF CEP135 CFAP251 CFH CFI CGNL1 CHN1 CHST11 CHST15 CIITA CILP CLCN5 CLDN1 CLDN11 CLEC10A CLEC11A CLEC12A CLEC14A CLEC2B CLEC3B CLIC2 CLIC5 CLSTN1 CLSTN3 CMKLR1 CMYA5 CNOT6L CNR1 CNTLN CNTN1 CNTN4 CNTNAP3B COL14A1 COL16A1 COL18A1 COL1A1 COL1A2 COL21A1 COL4A5 COL6A1 COL6A2 COL6A3 COL6A6 COL8A1 COLEC12 COLGALT2 CORO1A CORO2A CP CPA3 CPNE8 CPT1A CPVL CPXM1 CPXM2 CR1 CRACR2A CRB2 CREB5 CRIP2 CRISPLD2 CSF1R CSF2RB CSGALNACT1 CSRNP1 CTNND1 CTSC CTSG CTSH CTSK CTSO CTSS CTTNBP2NL CXCL12 CXCL14 CXCL2 CXCL3 CXCL8 CYBB CYFIP2 CYP1B1 CYP27A1 CYP2R1 CYP4X1 CYTH1 CYTH4 CYYR1 DAB2 DACT1 DAPK1 DCDC1 DCHS1 DCLK1 DCN DDX60 DDX60L DEF6 DENND2A DENND2B DENND3 DEPTOR DGKA DGKE DGKH DIAPH1 DIAPH3 DIPK2B DISC1 DISP1 DLG4 DLGAP1 DMKN DNAJB1 DNM1 DNM3 DOC2B DOCK10 DOCK2 DOCK4 DOCK5 DOCK9 DOK3 DOK4 DPEP2 DPP4 DPP6 DPT DPY19L2 DPYSL2 DPYSL3 DRAM1 DSC2 DSP DTHD1 DTX3 DTX3L DUSP1 DYRK2 DYSF DZIP1 EBF4 ECM1 ECRG4 ECSCR EDA2R EEIG2 EFCC1 EFHC1 EFHD1 EFNB2 EGFL6 EGFL7 EGR1 EGR2 EGR3 EHBP1L1 EHD3 ELF4 ELK3 ELMO1 ELOVL7 EMCN EMILIN2 EMP3 ENDOD1 ENG ENPEP ENTPD1 EPCIP EPHA4 EPHB4 EPPK1 EPS8L2 EPSTI1 ERAP2 ERBB3 ERG ESAM ETS1 ETV5 ETV6 EVI2A EVI2B EVPL EXOC3L1 EZR F13A1 F5 F8 FAM111A FAM124B FAM171B FAM20A FAM3C FAM78A FAP FAR2 FARP1 FAS FAT4 FBLN1 FBLN5 FBXL7 FBXO41 FCER1A FCER1G FCGR2A FCGR2B FCGR2C FCGR3A FCGRT FCHSD1 FEZ1 FGD2 FGD3 FGD5 FGF1 FGL2 FHL2 FHL5 FILIP1 FILIP1L FKBP10 FLI1 FLNB FLNC FLRT2 FLT1 FLT4 FMN1 FMN2 FMNL1 FMNL3 FMO1 FN1 FNBP1 FOLR2 FOS FOSB FPR3 FRAS1 FRMD4B FRMD6 FSCN1 FUS FXYD5 FYB1 FYN FZD6 GABBR1 GABRB2 GADD45B GALNT10 GALNT15 GALNT16 GARIN4 GARNL3 GAS6 GAS7 GBP3 GBP4 GBP5 GCNT1 GDPD3 GFPT2 GFRA1 GFRA2 GGT5 GGTA1 GIMAP1 GIMAP2 GIMAP4 GIMAP5 GIMAP6 GIMAP7 GIMAP8 GIPC2 GJA5 GLI2 GLI3 GLIPR1 GLIS3 GLS GLT8D2 GMFG GMIP GNA15 GNB4 GOLM1 GPNMB GPR137B GPR63 GPR65 GPSM1 GPSM2 GRAMD1B GRAMD2B GRIA1 GRIP2 GRK5 GSDMA GSDME GSTM5 GUCY1A1 GUCY1A2 GUCY1B1 HACD4 HAND2 HBA1 HBA2 HBB HCAR2 HCK HCLS1 HDAC7 HDGFL3 HECW2 HEG1 HEPH HERC6 HES4 HGF HHEX HHIPL1 HIC1 HID1 HIF3A HILPDA HK3 HLA-A HLA-B HLA-C HLA-DMB HLA-DPA1 HLA-DPB1 HLA-DQA1 HLA-DRA HLA-DRB1 HLA-DRB5 HLA-F HMCN1 HMGCLL1 HP HPGD HPGDS HPSE HRH1 HSD17B6 HSPA12B HSPA1A HSPA1B HSPH1 HYAL2 ID1 IER2 IER5L IFI16 IFI27 IFI44 IFI44L IFIH1 IFITM1 IFITM3 IFNAR2 IGDCC4 IGF1R IGF2 IGFBP3 IGFBP4 IGFBP5 IGFBP6 IGFBP7 IGSF10 IGSF3 IGSF6 IGSF9B IKBKB IKZF1 IKZF3 IL10RA IL12RB2 IL16 IL17RD IL18 IL1B IL2RA IL2RG IL33 IL4R IL6 IL7R ILDR2 INPP4B INPP5D INTS6L IQGAP2 IRAG1 IRAG2 IRF5 IRF9 ISLR ITGA11 ITGA3 ITGA4 ITGA5 ITGA6 ITGAL ITGAM ITGB2 ITGB4 ITGB8 ITK ITLN2 ITM2A ITPR3 JAM2 JAML JCAD JCHAIN JUN JUNB JUP KBTBD12 KCNAB1 KCNAB2 KCNC4 KCNJ2 KCNJ5 KCNK1 KCNMA1 KCNMB4 KCNN3 KCTD12 KCTD15 KCTD16 KCTD19 KDR KIAA1217 KIAA1671 KIAA1755 KIF21B KIT KITLG KLF10 KLF12 KLF16 KLF7 KLHL13 KLHL4 KLHL6 KMT2E KRT19 KYNU LAMA2 LAMA3 LAMA5 LAPTM5 LBH LCP1 LCP2 LDB2 LGALS9 LGI2 LGMN LHX6 LIFR LILRB1 LILRB2 LILRB4 LILRB5 LIMD1 LIMS2 LMOD1 LPAR1 LPCAT2 LPCAT4 LRATD2 LRCH1 LRCH2 LRFN5 LRP2 LRP4 LRRC1 LRRC2 LRRC25 LRRC32 LRRC49 LRRFIP1 LRRK1 LRRK2 LRRN2 LSAMP LSP1 LTBP1 LTBP4 LTF LUM LXN LY6E LY96 LYST LYVE1 LYZ MAF MALL MAMDC2 MAN1C1 MAP1A MAP2 MAP3K1 MAP3K12 MAPRE2 MARCHF1 MARCKS MARCO MARVELD1 MASP1 MBOAT2 MBP MCF2L MCTP1 MCTP2 MCUB MECOM MEDAG MEF2C MEGF6 MELTF MEOX2 MERTK METTL27 MFAP4 MFAP5 MFNG MFSD6 MGAT4A MGP MICAL1 MICAL2 MILR1 MKI67 MLPH MMP16 MMP2 MMRN1 MMRN2 MNDA MPEG1 MPZL2 MRC1 MRC2 MRTFB MS4A1 MS4A14 MS4A4A MS4A4E MS4A6A MS4A7 MSR1 MT1X MTHFD2 MTMR8 MTSS1 MUC16 MX1 MX2 MXRA5 MYCT1 MYD88 MYH11 MYO15B MYO18A MYO1B MYO1D MYO1E MYO1F MYO1G MYO5A MYO5C MYOC MYOF MYRF N4BP2L1 NAIP NALF1 NAMPT NAV1 NBEA NBPF1 NCAM1 NCF1 NCF2 NCF4 NCKAP1L NCKAP5 NCOR2 NDNF NEBL NEDD4 NEGR1 NELL2 NEURL1B NFAM1 NFASC NFATC2 NFATC4 NFKBIZ NHSL1 NHSL2 NIBAN1 NID2 NIPAL3 NLRC3 NLRC4 NLRC5 NLRP1 NOS3 NOSTRIN NOTCH3 NOTCH4 NOVA2 NPDC1 NPL NR2F2 NR4A1 NR4A2 NRARP NRCAM NRIP2 NRN1 NRROS NRXN1 NSG1 NT5E NTN4 NTNG1 NUP210 NXN NXPE3 NYNRIN OAS2 OBSCN OLFM1 OLFML1 OLFML2A OLFML2B OLFML3 OMD ORAI2 OSBP2 OSBPL10 OSBPL3 OSMR OSR1 OTULINL P2RX7 P2RY1 P2RY13 P2RY14 P4HA2 PAG1 PAK3 PALLD PAMR1 PAPPA PAQR8 PARP14 PARP8 PARP9 PARVG PAWR PCDH1 PCDH12 PCDHB9 PCDHGA12 PCDHGA5 PCDHGC3 PCGF2 PCK1 PCNX2 PCOLCE PDCD1LG2 PDE10A PDE1A PDE1C PDE2A PDE4D PDE5A PDE7B PDGFB PDGFD PDGFRA PDGFRB PDGFRL PDIA5 PDK3 PDLIM1 PDLIM7 PDZRN4 PEAR1 PFKP PGM5 PI16 PIEZO2 PIK3AP1 PIK3CD PIK3CG PIK3R3 PIK3R5 PIP4K2A PITPNC1 PITPNM3 PKD1L3 PKD2 PKHD1L1 PKP4 PLA2G2A PLAAT4 PLAT PLAU PLB1 PLCB1 PLCB2 PLCB4 PLCG2 PLCXD3 PLEC PLEK PLEKHA2 PLEKHA4 PLEKHA6 PLEKHG1 PLEKHH2 PLEKHO1 PLLP PLP1 PLTP PLVAP PLXDC1 PLXDC2 PLXNA1 PLXNA2 PLXNC1 PML PMP2 PNMA2 PODN PODXL POSTN POU2F2 PPFIBP1 PPL PPP1R13L PPP1R15A PPP1R16B PRAG1 PREX1 PRG4 PRICKLE4 PRKCB PRKG1 PRKX PROCR PROS1 PROX1 PRRX1 PRSS12 PRSS23 PSD4 PSTPIP1 PTAFR PTGDR PTGFR PTGFRN PTGIS PTGS1 PTGS2 PTK7 PTN PTPN18 PTPN22 PTPN6 PTPN7 PTPRB PTPRC PTPRD PTPRE PTPRJ PTPRO PTPRZ1 PXN PYCARD RAB27B RAB31 RAB3C RAB3IL1 RABGAP1L RAC2 RAI14 RALGPS2 RAMP3 RAP2B RAPGEF3 RAPGEF5 RAPH1 RARRES1 RASA4 RASAL2 RASD1 RASGRP1 RASGRP2 RASGRP3 RASL12 RASSF2 RASSF9 RBP7 RBPJ RCAN2 RCN3 RCSD1 REC8 RECK RELN REM1 RENBP RERGL RESF1 RET RFX7 RGL1 RGS1 RGS10 RGS18 RGS5 RHOB RHOJ RHPN2 RIMBP2 RIN2 RIN3 RIPK3 RIPOR2 RIPOR3 RNASE1 RNASE6 RNASET2 RNF152 ROBO4 ROR1 ROR2 RPP25 RPS16 RPS6KA1 RPS6KA2 RPS6KA3 RSAD2 RSRP1 RTP4 RUNX1T1 RUNX2 RYR1 RYR2 RYR3 S100A4 S100A9 S1PR1 S1PR2 SALL2 SAMD12 SAMD3 SAMD5 SAMD9 SAMD9L SAMHD1 SARM1 SASH1 SASH3 SCARA3 SCARA5 SCD5 SCEL SCIMP SCN1B SCN3A SCN3B SCN4B SCN7A SCN9A SDR42E1 SEC24D SEL1L3 SELE SELL SELP SELPLG SEMA3D SEMA4D SEMA5A SEMA6A SEPTIN5 SEPTIN6 SERPINE2 SETBP1 SFMBT2 SFT2D2 SGIP1 SGMS2 SGO2 SH2B3 SH3PXD2B SH3TC2 SHANK3 SHE SHROOM3 SHROOM4 SIGLEC1 SIGLEC9 SIPA1 SIPA1L2 SIRPA SIRPB2 SLA SLAMF7 SLC13A3 SLC14A1 SLC15A2 SLC15A3 SLC16A5 SLC18B1 SLC1A2 SLC25A25 SLC28A3 SLC2A9 SLC35F2 SLC37A2 SLC38A1 SLC38A11 SLC40A1 SLC43A3 SLC44A1 SLC7A1 SLC7A2 SLC7A7 SLC8A1 SLC9A9 SLCO2A1 SLCO2B1 SLCO3A1 SLFN11 SLFN12 SLFN12L SLFN13 SLITRK2 SLPI SMAD9 SMOC2 SMPD3 SMTN SMTNL2 SNAI2 SNCA SNCAIP SOCS3 SORBS2 SORBS3 SP110 SPARCL1 SPATA13 SPATA6 SPI1 SPNS2 SPOCK1 SPOCK2 SPP1 SPRED1 SPTLC2 SQLE SRGAP2 SRGAP2B SRGAP2C SSBP2 SSC5D ST14 ST3GAL5 ST6GAL1 ST6GALNAC3 ST8SIA1 STAB1 STAB2 STARD5 STARD9 STC1 STEAP4 STING1 STK10 STK32B STK33 STMN1 STMN3 STON2 STUM STX3 STXBP6 SULF1 SULF2 SVEP1 SWAP70 SYK SYNE1 SYNE2 SYNGAP1 SYNJ2 SYNPO2 SYT11 SYT15 SYT7 SYTL2 TACR1 TAGLN2 TAL1 TAPBP TAS2R4 TBC1D30 TBX2 TBXAS1 TC2N TCAF2 TCF4 TCIRG1 TDRD10 TEK TENT5A TES TFCP2L1 TFEC TFPI TGFB1 TGFB2 TGFBI TGM1 THBS2 THEMIS THSD1 THY1 TIAM1 TIE1 TIMD4 TIMP1 TINAGL1 TLCD5 TLL1 TLR1 TLR7 TLR8 TM4SF1 TMC5 TMC7 TMC8 TMCC3 TMED3 TMEM123 TMEM154 TMEM176A TMEM176B TMEM204 TMEM255B TMEM273 TMEM44 TMEM98 TMOD2 TMOD3 TMPO TMSB10 TMSB15B TNFAIP2 TNFRSF11A TNFRSF14 TNFRSF19 TNFRSF1B TNFRSF8 TNFSF13B TNFSF14 TNIK TNK1 TNXB TOP2A TOP6BL TPBG TPD52L1 TPM1 TPM4 TPO TPPP3 TPSAB1 TPST1 TRAF3IP3 TRAF5 TRAM2 TRANK1 TRERF1 TRIB1 TRIB2 TRIM14 TRIM22 TRIM25 TRIM38 TRIM47 TRPC1 TRPM3 TRPM6 TRPV2 TSPAN11 TSPAN18 TSPAN5 TSPAN7 TTC39B TTC9 TTLL3 TTN TUSC3 TYROBP UACA UBE2L6 USP54 UST VASH2 VAV1 VAV2 VCAM1 VCAN VGLL3 VNN1 VNN2 VSIG4 VSIR VWF WAS WDFY4 WIPF1 WNK3 WNT5A WNT9A WT1 XAF1 ZBTB8B ZDHHC14 ZDHHC15 ZFP36 ZFPM1 ZFPM2 ZNF273 ZNF33B ZNF366 ZNF37A ZNF385D ZNF462 ZNF469 ZNF483 ZNF496 ZNF521 ZNF583 ZNF710 ZNF736 ZNF792 ZNF793 ZNF814 ZNF84 ZNF883 ZYX

Column: 41598_2019_45777_MOESM15_ESM.xlsx-Sheet1-Unnamed_1
Caption: genes, associated with 589 DMRs, were identified and manually curated (Supplementary Tables S13 and **S14**)  Supplementary_Table S14
Genes (113): ADAM22 ADAM9 ADCY3 ADORA1 AGPAT3 AKR1C2 ANGPTL2 ANGPTL8 ANXA2 AQP1 ARHGAP24 ARNT2 ATP1B1 AXIN2 BCL2 C6 CBS CCDC92 CCN5 CEBPG CIDEC CLIP1 CLMP COL15A1 COL24A1 COL3A1 COL4A2 CPT1A DAB2IP DKK2 DST EBF2 EGFLAM EGFR EHBP1 ELN EMCN FABP5 FADS3 FBLN2 FGFR1 FNDC3B FZD5 GATA2 GATA3 GATA6 GPRC5B HADH HAND2 HCAR2 HCAR3 HIF3A HOXA10 HOXA11 HOXA9 HOXB6 HOXC8 HOXD8 HSPG2 IGFBP2 IGFBP3 INHBB INSIG1 ITGA3 ITGA9 ITGAV ITGB1BP1 ITPR1 LAMA5 LAMC2 LBP LEP LEPR LOXL2 LRP1 LRP5 LTBP1 ME1 MEDAG MFAP5 MGLL NR2F2 NR3C2 NTRK2 OLFML2B PCDH7 PDK4 PEMT PLAT PLCD3 PLD1 PLIN4 PLOD2 PNPLA3 RAMP2 RGCC ROCK2 RSPO3 RYR2 SERPINF1 SGMS1 SNCAIP SOCS1 SPOCK2 SULF1 TBX15 TBX4 TGFBR2 TMEM100 TWIST1 WT1 ZBTB16 ZNF423
